Gene lists read by software from the paper's tables and supplementary files (Rummagene). Names were converted to human gene symbols, whatever the organism studied; row order is not kept.

Genes (13): ADAT3, CD109, CLIP4, CST6, CTNNAL1, DCBLD2, JAZF1, MARCKS, NRP1, PIP4K2A, PLTP, TMEM171, ZBTB10
Column: jcav12p3344.nxml--Gene_stable_ID; jcav12p3344.nxml--Gene_name; jcav12p3344.nxml--Genes; jcav12p3344s2.xlsx-Sheet1-Expression_profiles_of_13_genes_in_GSE15459
Caption: cut-off threshold of HR < 1 and P < 0.05, 1919 genes in GSE15459, 39**2**  Univariate regression analysis of the 13 genes and overall survival of GC patients in 4 datasetsHR (95% CI)ADAT3CD109CLIP4CST6CTNNAL1DCBLD2JAZF1MARCKSNRP1PIP4K2APLTPTMEM171ZBTB10

Paper: PMC8100809
